Source: Rummagene, which extracts columns of genes from supplementary tables. Genes are given as human symbols even where the study used another organism, and not in the table's order.

Genes (18): CCL19 CCL2 CCL20 CCL22 CCL3 CCL4 CCL5 CCL7 CXCL1 CXCL10 CXCL11 CXCL13 CXCL16 CXCL2 CXCL3 CXCL5 CXCL9 PF4
Column: pone.0082159.nxml--Unnamed_0
Caption: by these chemokine genes display strong chemotactic activity towards various inflammatory and immune cells (**Table 2**)  Chemokines expressed by HSCs and their target cellsCCL2CCL3CCL4CCL5CCL7CCL9/CCL10CCL19CCL20CCL22CXCL1CXCL2CXCL3CXCL4CXCL5CXCL9CXCL10CXCL11CXCL13CXCL16

Paper: PMC3857241
